Source: Rummagene, which extracts columns of genes from supplementary tables. Genes are given as human symbols even where the study used another organism, and not in the table's order.

Genes (73): MAP4K2, GZMB, LRRC28, IRAK1, IRF1, SRSF2, VAV1, ZNF384, TRIM65, CCDC14, RBM25, ITPR1, SLMAP, IL4, AKAP9, CLASP1, ZC3H14, MYL6, CD8A, ARMC10, WASHC2C, TRAF3, SNRPB, EHMT2, NGLY1, CD96, CD46, MAP7D1, TIMM50, UGGT1, ILF3, CELF2, BRD8, SKA2, CTLA4, GATA3, HMMR, ICAM1, REPS1, MACF1, TRA2B, PPP1R12A, MAP3K7, LUC7L, HSPA14, GALT, CD83, FIP1L1, CD6, COX20, ATF2, AKR1C1, EVI5, FKBP1A, FOXP3, CARD8, PTPRC, RUNX1, CD28, PECAM1, MAP2K7, TIA1, AGFG1, DNAJA3, LEF1, EIF4G2, TRIM26, SIGIRR, PIGQ, SEC16A, CLK2, ERP29, DOCK10
Column: v1.xml-Table_2-Gene

Paper: PMC3621013
